Paper: PMC8500447
Gene lists read by software from the paper's tables and supplementary files (Rummagene). Names were converted to human gene symbols, whatever the organism studied; row order is not kept.

Column: pone.0258375.s001.xlsx-S1_Table-Unnamed_1
Caption: mutated genes for Family 1, Family 2, and Family 3, respectively (Tables 1 and **S1**)  The number of children with a potentially damaging variant per gene per family.Bolded genes (genes with 2 or less children harboring a potentially damaging variant) were used as part of VarElect analysis.(XLSX)  Click here for additional data file
Genes (68): SIRPB1 GLYATL1 DPY19L3 DAPL1 GOLGA6L1 RGPD3 TNNT3 ENPEP ACADS SPAG11B SECTM1 ARHGEF38 DUOXA1 LIN37 DUS4L FAM8A1 ZNF486 GUCA1C ACOXL WDR89 USP17L15 LILRA2 ADGRA2 DCHS1 SPATA31A6 DNTTIP2 SIPA1L3 BST1 PCDHB7 GOLGA6L2 TTBK2 C1orf50 TRMT1 SPATA31H1 PCK1 CYP2A13 IL1A ANKRD36C QPCT SEMG2 PRSS57 GOSR2 KRTAP10-12 KRT76 ITGB4 XIRP2 TRPM3 HLA-DRB5 HLA-DRB1 C1orf185 CRNKL1 CCDC179 CSNK1A1 PCK2 NDUFA5 ALG1L2 ZNF99 ZNG1E RNF6 RP1L1 OR8G1 ZAN PAH VIT PSG9 ZYG11A PNPLA7 SLC26A8
